Gene lists read by software from the paper's tables and supplementary files (Rummagene). Names were converted to human gene symbols, whatever the organism studied; row order is not kept.

Genes (5): RASSF1, DAPK1, APC, SFRP1, ARHGAP24
Column: cmh-2019-0051.nxml--Methylated_gene
Caption: marked fibrosis (F3 and F4) except for RASSF1A (P=0.024) and p16 (P=0.03) methylated genes (**Table 5**)  Correlation between methylation of the studied genes and degree of fibrosisSFRP1p14p73APCDAPKRASSF1ALINE1O6MGMTp16

Paper: PMC6940485
